Paper: PMC3478099
Gene lists read by software from the paper's tables and supplementary files (Rummagene). Names were converted to human gene symbols, whatever the organism studied; row order is not kept.

Column: v1.xml-Table_2-Gene
Genes (8): C3, C4A, C5, C6, C9, CD55, CD93, LRP1
